Gene lists read by software from the paper's tables and supplementary files (Rummagene). Names were converted to human gene symbols, whatever the organism studied; row order is not kept.

Genes (5): DDX1 FXR2 ILF3 TUBGCP2 YBX1
Column: cbm-22-266-s004.pdf-0-SFPQ

Genes (9): ALB DDX5 HNRNPK HNRNPR HRNR HSPA8 KHDRBS1 SYNCRIP YBX1
Column: cbm-22-266-s004.pdf-0-PSPC1

Genes (31): ACTB AHSG ALB ATP5F1A BRAF CAPRIN1 CLPX DCD DDX1 DLST DNHD1 FAM120B FDXR FLG2 FXR2 H2AC20 HBA1 HNRNPU HRNR HSPA9 ILF3 INPP1 MICALL2 REPS1 RGS18 SERPINC1 SFPQ TUBGCP2 YBX1 ZC3H11A ZSWIM6
Column: cbm-22-266-s008.pdf-3-Gene_names

Genes (32): ANKRD30A ASS1 BTBD1 CAD DIRAS2 EDEM1 ESPL1 FBXO41 FCER1G FSCN2 H3-3A HOOK2 KATNA1 MAPK15 MAPK7 MCM5 MED15 MOV10 NUCLEOLIN PC PEX26 PHKG1 PHLDB2 PIGT PLCH2 PPIE PXDN QTGAL SLC4A5 TBC1D23 TLE7 ZNF165
Column: cbm-22-266-s008.pdf-4-COX5A

Genes (34): ADD3 AGPAT1 ARHGEF28 CBL CHEK2 CPHXL DDX3X DENND11 DHDDS DMD EEF2 ELMOD1 GNG7 HELZ HUWE1 MEN1 MICAL3 OR11A1 PCDHAC2 PDPR PPP1R12C RRBP1 SAMM50 SGSM1 SMARCA1 SMG6 STAT3 THEM5 TMEM200B TMPRSS11E VCAN ZC3HAV1 ZFYVE9 ZNF268
Column: cbm-22-266-s008.pdf-5-EDC4

Genes (34): ABCC12 AFG3L2 AK9 BAHCC1 CARD10 CCAR1 CEP350 CERK CNTN3 GPC1 IFI44 ITPR3 JAK3 KLHL20 MUC19 NBEA NME4 NSUN7 OSMR PABPC3 PARP14 PCLO RAD21L1 RHOBTB1 RPL38 SARS2 SCN11A SLC35E3 ST8SIA2 TALDO1 TRAK2 TRIP13 VWA3B XYLT1
Column: cbm-22-266-s008.pdf-6-GLI1

Genes (19): ADGRE1 BMPR2 DCAF6 DDX31 FAM135B GOLIM4 GXYLT1 HNRNPCL3 IGSF8 ITGA8 L1CAM LCMT1 MAN2A1 MATR3 PABPC5 PLA2G12A RNF13 SUCLA2 WFIKKN1
Column: cbm-22-266-s008.pdf-7-GCN1

Genes (31): ANKRD30A ARHGEF28 ASS1 DDX43 DEUP1 DHDDS DIRAS2 EMILIN1 ETFA FCAMR FDXR GDF3 HARS1 INPP1 ITPR3 JAK3 KDM2A PC PCDHAC2 PHLDB2 PLPPR4 RRBP1 RTKN2 SLC4A5 SMC1A TYK2 USP28 VCAN VWA3B ZC3H11A ZNF165
Column: cbm-22-266-s008.pdf-8-LRRC9

Genes (34): ADD3 AGPAT1 ARVCF BAHCC1 CCDC39 COBL CPHXL DENND11 DMD DNAJC16 EEF2 ELMOD1 FBXO17 FSCN2 GPC1 HOOK2 HUWE1 LCMT1 MAP3K12 MICAL3 MYO9B PEX26 PPP1R42 RERGL SLC35E3 TALDO1 THEM5 TMEM151B TMPRSS11E TRIP13 TTN VTN WFIKKN1 XRCC5
Column: cbm-22-266-s008.pdf-9-MCM5

Genes (37): ADGRE1 ADH5 ARL3 BLTP3B CAMKK1 CCDC146 CCDC154 CHRAC1 CTCFL DEPDC7 DOCK9 EDC4 GCN1 GIT1 GOLIM4 KATNA1 LMNA LZTS1 MED24 MUC19 NBEAL1 PCLO PIK3C2A PLA2G12A PLCH2 PPP1R7 SARS2 SCN11A SFMBT1 SGSM1 SHROOM3 SLC38A10 SYNM TBC1D23 TRAK2 ZNF320 ZNF577
Column: cbm-22-266-s008.pdf-10-HELZ

Genes (29): AHSG ALB ATP5F1A BIN1 CLPX DDX5 DLST ETFA FCER1G G3BP1 G3BP2 HBA1 HNRNPK HNRNPL HNRNPR HRNR HSPA8 HSPA9 IGF2BP2 KCNH1 KHDRBS1 NONO PABPC1 PPIE PSPC1 SLC4A5 SYNCRIP XRCC6 YBX1
Column: cbm-22-266-s008.pdf-12-Gene_names

Genes (35): ANKRD30A ARHGEF28 ASB6 ASS1 BRAF BTBD1 CEP350 COX5A CPHXL DDX3X DHDDS DIRAS2 DNHD1 FMR1 GDF3 HELZ HOOK2 HUWE1 INPP1 ITPR3 KATNA1 KDM2A LURAP1 MICAL3 MUC19 PABPC5 PC PHLDB2 PIGT POTEF RAP1GAP RRBP1 TYK2 VCAN ZC3H11A
Column: cbm-22-266-s008.pdf-13-DCD

Genes (33): ADD3 AGPAT1 ARVCF BFSP1 CDC37 DCAF6 EEF2 ETNK2 FUS GCC1 HARS1 HMGCL KIF5A LCMT1 LRRC9 MAN2A1 MMGT1 NAA16 NME4 PLEKHH1 PLPPR4 PRMT3 RBBP5 SGSM1 SMG6 TELO2 THEM5 TMPRSS11E TNIP2 TRIP13 USP28 XYLT1 ZNF165
Column: cbm-22-266-s008.pdf-14-CHAF1B

Genes (36): AKAP7 ASB13 CACHD1 COL5A3 CWC15 DDX50 DEUP1 EDC4 FKTN GOLIM4 GRHL1 HCFC1 ITGA1 ITGA8 LARS1 MCM5 NBEAL1 NPHS1 NPIPA2 NSUN7 PDE4DIP PEX26 RERGL SCN11A SH2D3C SHROOM3 SLC25A31 SLC35E3 SS18L1 SYNM TALDO1 TRAK2 USP9Y VMA12 ZNF320 ZNF577
Column: cbm-22-266-s008.pdf-15-DDR1

Genes (32): ASS1 ATP1A2 BRAF BTBD1 COX5A CREBRF DCAF6 DDX43 DNHD1 FARP2 FLG2 HELZ HUWE1 KDM2A L1CAM LRRC9 MUC19 PC PCDHAC2 PDE4DIP PPFIBP1 RAB28 RRBP1 SMG6 STIM2 THOC7 VCAN WFIKKN1 ZC3H11A ZC3H12B ZNF140 ZNF165
Column: cbm-22-266-s008.pdf-17-ANKRD30A

Genes (34): ARL3 CACHD1 CAMKK1 CAND1 CPHXL DEPDC7 EMILIN1 ESPL1 IRF2BP1 ITPRIPL2 KCNH1 LACTB LBX2 LCMT1 MAN2A1 MCM5 MICAL3 MYO9B NAB2 NSUN7 PEX12 PLPPR4 PSMB5 SCN11A SEC24D SPEF1 TACC2 TALDO1 THEM5 TMPRSS11E TRAK2 TRIP13 USP28 XYLT1
Column: cbm-22-266-s008.pdf-18-SGSM1

Genes (25): ADGRE1 BAIAP2 BFSP1 CENPE CTCFL DDX50 GNG7 IFIH1 ITGA8 ITPR3 JAK3 LPAR1 NEB NME4 PABPC5 PEX26 PPP1R7 SH2D3C SHROOM3 SLC9A8 SMC5 TMEM151B ZNF320 ZNF577 ZNF90
Column: cbm-22-266-s008.pdf-19-SH2D6

Paper: PMC11976705
